Gene lists read by software from the paper's tables and supplementary files (Rummagene). Names were converted to human gene symbols, whatever the organism studied; row order is not kept.

Genes (147): ACVRL1, ADGRA2, AHR, AMBN, AMELX, ARK2N, ASTN1, ATF4, ATOX1, ATP1B1, B2M, B3GLCT, BLOC1S6, CAPS2, CDC123, CDKN1C, CFH, CLU, CMTM6, COG2, COL11A2, COL1A1, COL1A2, COL3A1, COLEC12, COPZ2, CREB3L1, CRYBG3, CTHRC1, CYP26A1, DCN, DLAT, DMP1, DOK5, DOK6, DYNLL1, EFR3A, EGR3, EIF2AK1, ENAM, ENDOD1, ENPP1, FARP1, FN1, FOXF1, GARIN4, GASK1B, GLT8D2, GNAS, GSTM5, GXYLT2, GZF1, H2BC26, HBG1, HLA-B, HS3ST4, HTRA3, IGF2, IGSF9, KCNMA1, KIT, KLHL20, LAMA4, LGR5, LIFR, LPAR1, LRP2BP, LSAMP, LUM, MEF2C, MSX1, MT-CO1, MTHFD1L, MTRF1, MTSS1, N4BP2L2, NAMPT, NES, NID2, NT5E, OMD, P3H2, P3H3, PAFAH1B1, PAPSS2, PARK7, PCDH18, PCK2, PCTP, PDGFC, PDGFRA, PLS3, PMM2, PPARGC1A, PPFIBP2, PPM1B, PPP4R2, PRKCB, PRRX2, PWP1, RAB42, RALB, RAP1B, RASL11B, RASSF8, RBM20, RER1, RGCC, RHBDL2, RHOU, RNF11, RRBP1, S100A4, S100A6, SALL1, SBNO1, SEC23IP, SEL1L, SEZ6L, SGK1, SGPL1, SH3PXD2B, SLC16A14, SLC2A13, SLITRK6, SMAP1, SMPD3, SOX9, SP7, STRAP, SYCP2, TENT5A, TGFBI, TMSB4X, TMTC2, TNC, TPST1, TTC3, USP46, UTRN, VASN, VIM, WDR49, WFIKKN2, WIPF1, ZBTB8A, ZEB2
Column: pone.0124801.s002.docx-0-Odontoblasts_vs_pre-secretory_ameloblasts_1
Caption: AMBN, COPZ2, B3GALTL were expressed at lower levels in pre-secretory compared with secretory ameloblasts (**S1 Table**)  Significantly different genes from SAM analysis.Note that some genes are repeated as there were multiple probes for those genes in the microarray(DOCX)  Click here for additional data file

Genes (15): CR1L, FGF2, GLI1, HRAS, IGF2BP1, MEF2C, MSTN, NFKBIA, PRL, PTCH1, SHH, SMAD7, TGFB1, TP53, WNT3A
Column: pone.0124801.s004.docx-0-Upstream_Regulator
Caption: that numerous upstream regulators were predicted to be different between odontoblasts and pre-secretory ameloblasts (**S3 Table**)  Top 20 different upstream regulators between odontoblasts and pre-secretory ameloblasts.(DOCX)  Click here for additional data file

Paper: PMC4388651
